Paper: PMC10680658 (part 4 of 4)
Source: Rummagene, which extracts columns of genes from supplementary tables. Genes are given as human symbols even where the study used another organism, and not in the table's order.

Column: media-4.xlsx-JC19_cell_comp_process-Protein_name
Genes (2492): AAK1 AAMP AAR2 AARS1 AARS2 AASDHPPT AASS ABCD3 ABCE1 ABCF1 ABCF2 ABCF3 ABHD10 ABHD11 ABHD14B ABRACL ACAA1 ACAA2 ACACA ACAD9 ACADM ACADSB ACADVL ACAT1 ACAT2 ACBD3 ACBD6 ACIN1 ACLY ACO1 ACO2 ACOT1 ACOT13 ACOT7 ACOT8 ACOT9 ACOX1 ACP1 ACSF2 ACSF3 ACSL1 ACSL3 ACTA1 ACTB ACTG1 ACTL6A ACTN1 ACTN4 ACTR1A ACTR2 ACTR3 ADAR ADAT3 ADD1 ADD3 ADH5 ADISSP ADK ADO ADPGK ADRM1 ADSL ADSS2 AFDN AFG2A AGAP3 AGL AGPAT1 AGPAT2 AGPAT4 AGPS AHCY AHCYL1 AHNAK AHSA1 AIFM1 AIMP1 AIMP2 AIP AK2 AK3 AK4 AKAP12 AKAP8 AKAP8L AKR1A1 AKR1B1 AKR7A2 AKT1 AKT1S1 AKT3 ALAD ALB ALDH16A1 ALDH18A1 ALDH1A2 ALDH1B1 ALDH2 ALDH3A2 ALDH4A1 ALDH5A1 ALDH6A1 ALDH7A1 ALDH9A1 ALDOA ALG1 ALG11 ALG14 ALKBH4 ALKBH5 ALYREF AMOT AMPD2 ANAPC2 ANAPC7 ANGEL2 ANK3 ANKFY1 ANKRD17 ANKZF1 ANP32A ANP32B ANP32E ANXA11 ANXA2 ANXA5 ANXA6 ANXA7 AP1B1 AP1G1 AP1M1 AP1S1 AP1S2 AP2A1 AP2A2 AP2B1 AP2M1 AP2S1 AP3B1 AP3D1 AP3M1 AP3S1 APEH APEX1 API5 APIP APMAP APPL1 APRT ARAF ARCN1 ARF3 ARF4 ARF5 ARF6 ARFGAP1 ARFIP1 ARFIP2 ARG2 ARHGAP1 ARHGAP17 ARHGDIA ARHGEF1 ARIH1 ARL1 ARL3 ARL6IP1 ARL6IP5 ARL8A ARMC1 ARMC6 ARPC1A ARPC1B ARPC2 ARPC3 ARPC4 ARPC5 ARPIN AS3MT ASNS ASS1 ATAD2B ATE1 ATG3 ATG4B ATG7 ATG9A ATIC ATOX1 ATP13A1 ATP1A1 ATP1B3 ATP2A2 ATP2C1 ATP5F1A ATP5F1B ATP5F1C ATP5IF1 ATP5MF ATP6V0D1 ATP6V1A ATP6V1B2 ATP6V1G1 ATP6V1H ATPAF1 ATXN10 ATXN2 ATXN2L ATXN7L3B AUP1 AURKA BABAM1 BABAM2 BAG2 BAG3 BAG5 BAG6 BAIAP2L1 BAX BCAP31 BCAT1 BCAT2 BCCIP BCKDHA BDH2 BET1 BID BLMH BLOC1S3 BLVRA BLVRB BOLA2 BOP1 BPNT1 BRAT1 BRI3BP BRIX1 BROX BSDC1 BSG BTAF1 BTF3 BUB3 BYSL BZW1 BZW2 C11orf68 C11orf98 C1QBP C1orf122 C2CD5 C2orf69 C8orf82 CA2 CA8 CAB39 CACYBP CAD CADM1 CALD1 CALM1 CALR CALU CAMK1D CAMK2D CAMLG CAND1 CANX CAP1 CAPN2 CAPNS1 CAPRIN1 CAPZA1 CAPZA2 CAPZB CARHSP1 CARM1 CARS1 CARS2 CASK CASP2 CASP3 CASP6 CASP7 CASP8 CASQ2 CAST CAT CBL CBR1 CBX3 CC2D1A CCAR1 CCAR2 CCDC117 CCDC186 CCDC22 CCDC47 CCDC6 CCDC97 CCNB1 CCS CCT2 CCT3 CCT4 CCT5 CCT6A CCT7 CCT8 CCZ1B CD2AP CD2BP2 CD81 CD9 CDC16 CDC20B CDC23 CDC27 CDC37 CDC42 CDC5L CDIPT CDK1 CDK11B CDK12 CDK2 CDK4 CDK5 CDK9 CDKN2A CDKN2AIP CEBPZ CEP170 CEP43 CERS2 CFAP20 CFL1 CHD4 CHERP CHID1 CHMP4B CHORDC1 CHRAC1 CHUK CIAO1 CIAO2B CIAO3 CIAPIN1 CIP2A CIRBP CISD2 CKAP4 CKAP5 CKB CKM CKMT1A CLASP1 CLIC1 CLIC4 CLINT1 CLNS1A CLPB CLPP CLPTM1L CLPX CLTA CLTC CLU CLUH CMBL CMPK1 CMSS1 CMTR1 CNBP CNDP2 CNIH4 CNN2 CNN3 CNOT1 CNOT10 CNOT12 CNOT7 CNP COASY COG5 COG8 COLGALT1 COMT COPA COPB1 COPB2 COPE COPG1 COPG2 COPS2 COPS3 COPS4 COPS5 COPS6 COPS7A COPS7B COPS8 COPZ1 COQ8A COQ8B CORO1B CORO1C CORO7 COTL1 COX17 COX5A CPNE1 CPNE3 CPOX CPPED1 CPSF1 CPSF2 CPSF3 CPSF6 CPT1A CPT2 CPVL CRABP2 CRAT CRK CRKL CRNKL1 CRTAP CRTC1 CRTC2 CRYZ CS CSDE1 CSE1L CSK CSN1S1 CSN3 CSNK2A1 CSNK2A2 CSNK2B CSRP1 CSTB CSTF1 CSTF2 CSTF2T CSTF3 CTAGE9 CTBP1 CTBP2 CTDP1 CTH CTNNA1 CTNNBL1 CTNND1 CTPS1 CTPS2 CTR9 CTSC CTTN CTU2 CUL1 CUL2 CUL3 CUL4B CUL5 CUX1 CWF19L1 CXorf38 CYB5B CYB5R1 CYB5R3 CYCS CYFIP1 CYFIP2 CYRIB DAD1 DAP3 DARS1 DARS2 DAXX DAZAP1 DBN1 DBNL DBR1 DCAF7 DCK DCP1A DCPH1 DCPS DCTD DCTN1 DCTN2 DCTN4 DCTPP1 DCUN1D5 DCXR DDB1 DDI2 DDOST DDT DDX1 DDX17 DDX18 DDX19A DDX20 DDX21 DDX23 DDX24 DDX27 DDX39A DDX39B DDX3X DDX41 DDX42 DDX46 DDX47 DDX49 DDX5 DDX50 DDX59 DDX6 DECR1 DEK DENR DERL1 DFFA DFFB DHCR24 DHRS4 DHRS7 DHRS7B DHX15 DHX16 DHX29 DHX30 DHX36 DHX40 DHX57 DHX9 DIAPH1 DIAPH2 DICER1 DIDO1 DIMT1 DIS3 DKC1 DLAT DLD DLGAP5 DLST DNAAF5 DNAH5 DNAJA1 DNAJA2 DNAJA3 DNAJB1 DNAJC10 DNAJC2 DNAJC21 DNAJC5 DNAJC7 DNAJC9 DNM1L DNM2 DNMT1 DNPEP DNPH1 DOCK7 DPH2 DPM1 DPM3 DPP3 DPP9 DPYSL2 DPYSL3 DR1 DRG1 DRG2 DSTN DTL DTYMK DUS1L DUS2 DUS3L DUSP12 DUSP9 DUT DYNC1H1 DYNC1I2 DYNC1LI1 DYNLL1 EARS2 EBNA1BP2 EBP ECH1 ECHDC1 ECHS1 ECI1 ECI2 ECPAS EDC3 EDC4 EEA1 EEF1A1 EEF1A2 EEF1B2 EEF1D EEF1E1 EEF1G EEF2 EEFSEC EFHD2 EFL1 EFTUD2 EGLN1 EHD4 EI24 EIF1AD EIF1AY EIF2A EIF2AK2 EIF2B1 EIF2B2 EIF2B3 EIF2B4 EIF2B5 EIF2S1 EIF2S2 EIF2S3 EIF3A EIF3B EIF3C EIF3D EIF3E EIF3F EIF3G EIF3H EIF3I EIF3J EIF3K EIF3L EIF3M EIF4A1 EIF4A2 EIF4A3 EIF4B EIF4E EIF4G1 EIF4G2 EIF4G3 EIF4H EIF5 EIF5A EIF5B EIF6 ELAC2 ELAVL1 ELMOD2 ELOB ELOC ELP1 ELP3 EMD EML4 ENAH ENO1 ENOPH1 EPB41 EPB41L2 EPB41L3 EPHX1 EPHX4 EPM2AIP1 EPN3 EPRS1 EPS15 EPS15L1 ERAL1 ERCC6L ERH ERI3 ERLIN1 ERO1A ERO1B ERP29 ERP44 ESD ESF1 ESYT1 ESYT2 ETF1 ETFA ETFB ETHE1 EWSR1 EXOC1 EXOC2 EXOC3 EXOC4 EXOC5 EXOC6 EXOC7 EXOC8 EXOSC10 EXOSC3 EXOSC4 EXOSC5 EXOSC6 EXOSC7 EXOSC9 EZR FABP5 FADD FAF1 FAF2 FAH FAHD1 FAHD2B FAM120A FAM50A FAM91A1 FANCD2 FANCI FARSB FASN FASTKD4 FASTKD5 FAU FBL FBXL19 FDPS FECH FEN1 FERMT2 FH FHIP2A FHL1 FHOD1 FIGNL1 FIS1 FKBP15 FKBP1A FKBP3 FKBP4 FKBP5 FKBP8 FLAD1 FLII FLNA FLNB FLNC FLOT1 FLYWCH2 FMO1 FMR1 FN3KRP FNBP1 FNBP1L FNBP4 FNTB FOXE3 FOXK1 FOXRED1 FSCN1 FSD1 FTO FTSJ3 FUBP1 FUBP3 FUS FXR1 FXR2 G3BP1 G3BP2 G6PD GABPA GAK GALK1 GALT GANAB GAPDH GAPVD1 GAR1 GARS1 GART GATAD2B GATB GBA1 GBE1 GCDH GCFC2 GCLC GCLM GCN1 GDI1 GDI2 GEMIN4 GEMIN5 GET3 GET4 GFM1 GFPT1 GFUS GGA1 GGA3 GGCT GGH GHDC GIGYF2 GLDC GLMN GLO1 GLOD4 GLRX GLRX3 GLRX5 GLS GLTP GLUD1 GMDS GMPPA GMPPB GMPR2 GMPS GNA13 GNAI2 GNAS GNB1 GNB1L GNB2 GNE GNG12 GNL1 GNL2 GNL3 GNPAT GNPDA1 GOLGA2 GOLGA3 GOLGA5 GOLPH3 GOPC GORASP2 GOT1 GOT2 GPD2 GPHN GPI GPS1 GPSM1 GPX1 GPX4 GPX8 GRB2 GRHPR GRPEL1 GRSF1 GRWD1 GSDME GSK3A GSPT1 GSPT2 GSR GSS GSTK1 GSTM3 GSTO1 GSTP1 GTF2I GTF3C4 GTF3C5 GTPBP1 GTPBP3 GTPBP4 GUK1 GYG1 GYS1 H1-4 H2AC4 H2BC11 H2BC12 H4C1 HACD3 HACL1 HACL2 HADH HADHA HADHB HAGH HARS1 HARS2 HAT1 HAUS3 HAUS4 HAUS5 HAUS6 HAUS7 HBS1L HCCS HCFC1 HDAC1 HDAC2 HDGF HDGFL2 HDHD3 HDHD5 HDLBP HEATR3 HECTD1 HELLS HERC4 HERC5 HEXIM1 HGH1 HGS HIBCH HINT1 HINT2 HINT3 HK1 HK2 HM13 HMBS HMGB1 HMGB2 HMGB3 HMGCL HMGCS1 HMOX2 HNRNPA0 HNRNPA1 HNRNPA2B1 HNRNPA3 HNRNPAB HNRNPC HNRNPD HNRNPDL HNRNPF HNRNPH1 HNRNPH2 HNRNPH3 HNRNPK HNRNPL HNRNPLL HNRNPM HNRNPR HNRNPU HNRNPUL1 HNRNPUL2 HOOK3 HOXA10 HPCAL1 HPRT1 HSD17B10 HSD17B12 HSD17B4 HSDL1 HSDL2 HSP90AA1 HSP90AB1 HSP90B1 HSPA14 HSPA1A HSPA1L HSPA4 HSPA4L HSPA5 HSPA8 HSPA9 HSPBP1 HSPD1 HSPE1 HSPH1 HTATSF1 HUWE1 HYOU1 IARS1 IARS2 IBA57 IDE IDH1 IDH2 IDH3A IDH3B IDH3G IER3IP1 IFI30 IFIT1 IFIT3 IFIT5 IFT25 IFT27 IGF2BP1 IGF2BP3 IKBKG ILF2 ILF3 ILK ILKAP IMPA1 IMPACT IMPDH1 IMPDH2 INA INPPL1 IPO11 IPO4 IPO5 IPO7 IPO8 IPO9 IQCB1 IQGAP1 IRAK1 IRF2BP1 IRF2BPL IRGQ IRS4 ISOC1 ISOC2 ISYNA1 ITCH ITGB1 ITPA ITPK1 ITSN1 IVD IWS1 JAGN1 JMJD6 JPT2 JUN JUND KARS1 KCTD12 KDM3B KHDRBS1 KHSRP KIAA0930 KIF11 KIF1C KIF2A KIF2C KIF3A KIF5B KIFBP KLC1 KLC2 KLC4 KNTC1 KPNA1 KPNA2 KPNA3 KPNA4 KPNA6 KPNB1 KRT1 KRT10 KRT14 KRT16 KRT17 KRT2 KRT5 KRT6A KRT6B KRT7 KRT9 KTN1 KYAT3 L2HGDH LACTB2 LAMP2 LAMTOR3 LANCL1 LANCL2 LAP3 LARP1 LARP4 LARP4B LARP7 LARS1 LARS2 LAS1L LASP1 LBR LCMT1 LDAH LDHA LDHB LEO1 LETM1 LGALS3BP LIG1 LIG3 LIMA1 LIMD1 LIN7A LIPE LLGL1 LMAN1 LMAN2 LMF2 LOC102724023 LOC102724594 LONP1 LPCAT1 LPCAT2 LRBA LRCH2 LRPAP1 LRPPRC LRRC40 LRRC47 LRRC59 LRRFIP1 LRWD1 LSM12 LSM14A LSM14B LSM6 LSS LTA4H LTF LUC7L LUC7L2 LUC7L3 LYAR LYN LYPLA1 LYPLA2 LYPLAL1 LYRM7 M6PR MACROD1 MAD2L1 MAGED2 MAGOH MAGT1 MAP1B MAP1S MAP2K1 MAP2K2 MAP2K3 MAP2K4 MAP2K6 MAP2K7 MAP3K7 MAP4 MAP7D1 MAPK1 MAPK3 MAPK9 MAPRE1 MAPRE2 MARCKS MARCKSL1 MARK3 MARS1 MARS2 MASTL MAT2A MAT2B MATR3 MBNL2 MCAT MCCC1 MCCC2 MCM2 MCM3 MCM4 MCM5 MCM6 MCM7 MCMBP MCTS1 MDH1 MDH2 ME1 ME2 MECR MEPCE METAP1 METAP2 METTL16 MGME1 MGST2 MICALL1 MICU1 MICU2 MIEN1 MIER1 MIF MINDY3 MIPEP MLEC MMAB MMS19 MMUT MOB1A MOB4 MOCS3 MOGS MORF4L2 MPDU1 MPI MPP1 MPST MRE11 MRFAP1 MRI1 MRM3 MRPL1 MRPL10 MRPL12 MRPL15 MRPL19 MRPL22 MRPL24 MRPL37 MRPL38 MRPL44 MRPL45 MRPL46 MRPL48 MRPL49 MRPL58 MRPS17 MRPS18B MRPS2 MRPS22 MRPS23 MRPS25 MRPS27 MRPS30 MRPS31 MRPS34 MRPS6 MRPS7 MRPS9 MSH2 MSH3 MSH6 MSN MSTO1 MTA1 MTA2 MTAP MTHFD1 MTHFD1L MTHFD2 MTMR1 MTMR12 MTMR14 MTPAP MTPN MTREX MVD MXRA7 MYBBP1A MYD88 MYDGF MYG1 MYH10 MYH9 MYL12B MYL6 MYO6 NAA10 NAA15 NAA25 NAA30 NAA35 NAA40 NAA50 NACA NACC1 NADK2 NAE1 NAGK NAMPT NANS NAP1L1 NAP1L4 NAPA NARS1 NARS2 NASP NAXE NBN NCAPD2 NCAPG NCAPH NCBP1 NCDN NCEH1 NCKAP1 NDRG1 NDRG3 NDUFAB1 NDUFAF2 NDUFAF4 NDUFAF7 NDUFS2 NDUFS3 NDUFS7 NECAP2 NEDD1 NEDD4L NEK9 NELFA NELFB NELFCD NELFE NEMF NENF NES NFS1 NFU1 NHLRC2 NIBAN2 NIFK NIPSNAP1 NIPSNAP2 NIPSNAP3A NIT1 NIT2 NKAP NKRF NLN NMD3 NME1 NME2 NME3 NMT1 NMT2 NOC2L NOL9 NONO NOP16 NOP2 NOP56 NOP58 NPEPPS NPLOC4 NPM1 NPM3 NR2C2AP NR2F1 NRAS NRDC NRDE2 NSDHL NSF NSMCE3 NSUN2 NT5C NT5C2 NT5C3A NT5DC1 NT5DC2 NT5DC3 NTMT1 NTPCR NUB1 NUBP1 NUBP2 NUCB2 NUCKS1 NUCLEOLIN NUDC NUDCD1 NUDCD2 NUDT16L1 NUDT19 NUDT21 NUDT5 NUDT9 NUMA1 NUMB NUP155 NUP205 NUP214 NUP50 NUP54 NUP58 NUP62 NUP88 NUP93 NUTF2 NXN OAT OBSCN OCRL OGA OGDH OGFR OGT OLA1 OPA1 ORC3 ORC5 OSBP OSBPL11 OSBPL3 OSBPL6 OSBPL8 OSBPL9 OSGEP OSTC OTUB1 OTUD4 OTULIN OTULINL OXCT1 OXSR1 P3H1 P4HB PA2G4 PABPC1 PABPC4 PABPN1 PACSIN2 PAFAH1B1 PAFAH1B2 PAFAH1B3 PAICS PAIP1 PAK2 PAK4 PANK4 PAPOLA PAPSS1 PAPSS2 PARD3 PARD6B PARG PARK7 PARN PARP1 PASK PAXX PBDC1 PBK PC PCBP1 PCBP2 PCBP3 PCCA PCCB PCDH11X PCMT1 PCNA PCNT PCYOX1 PCYT1A PCYT2 PDAP1 PDCD2 PDCD2L PDCD4 PDCD5 PDCD6 PDCD6IP PDCL3 PDE12 PDE4DIP PDHA1 PDHB PDHX PDIA3 PDIA4 PDIA5 PDIA6 PDK1 PDK3 PDLIM1 PDLIM5 PDP1 PDPK1 PDRG1 PDS5A PDSS2 PDXDC1 PDXK PDXP PDZD8 PEBP1 PEF1 PEG10 PELO PELP1 PEPD PES1 PEX14 PEX19 PFAS PFDN2 PFDN4 PFKFB2 PFKL PFKM PFKP PFN1 PFN2 PGAM1 PGD PGK1 PGLS PGM1 PGM2 PGM3 PGP PGRMC1 PGRMC2 PHAX PHF5A PHF6 PHGDH PHPT1 PHYKPL PI4KA PI4KB PIGK PIK3C3 PIN1 PIN4 PIP4K2B PIP4K2C PITHD1 PITPNA PITPNB PITRM1 PKM PKN1 PKN2 PLA2G4A PLAA PLCB3 PLCG1 PLIN3 PLOD3 PLP2 PLPBP PLRG1 PLS3 PM20D2 PML PMPCA PMPCB PMVK PNN PNP PNPO PNPT1 POFUT1 POGLUT2 POLA1 POLA2 POLD1 POLD2 POLDIP2 POLR2B POLR2H POLRMT POP1 POR POTEI PPA1 PPA2 PPAT PPCDC PPIA PPIB PPID PPIF PPIH PPIL4 PPIP5K2 PPM1B PPM1E PPM1G PPME1 PPP1CA PPP1CB PPP1CC PPP1R12A PPP2CA PPP2R1A PPP2R2A PPP2R5C PPP2R5D PPP3CA PPP3R1 PPP4C PPP4R1 PPP4R2 PPP4R3A PPP5C PPP6C PPP6R1 PPP6R3 PRAF2 PRDX1 PRDX2 PRDX3 PRDX4 PRDX5 PRDX6 PREP PRIM1 PRIM2 PRKAA1 PRKAA2 PRKAB1 PRKACA PRKACB PRKAG1 PRKAR1A PRKAR2A PRKCI PRKCSH PRKDC PRMT1 PRMT3 PRMT5 PRORP PRP4K PRPF19 PRPF31 PRPF38B PRPF4 PRPF40A PRPF6 PRPF8 PRPS1 PRPS2 PRPSAP1 PRPSAP2 PRRC2A PRRC2B PRRC2C PRXL2A PRXL2B PSAT1 PSMA1 PSMA2 PSMA3 PSMA4 PSMA5 PSMA6 PSMA7 PSMB1 PSMB2 PSMB3 PSMB4 PSMB5 PSMB6 PSMB7 PSMC1 PSMC2 PSMC3 PSMC4 PSMC5 PSMC6 PSMD1 PSMD10 PSMD11 PSMD12 PSMD13 PSMD14 PSMD2 PSMD3 PSMD4 PSMD6 PSMD7 PSMD8 PSMD9 PSME1 PSME2 PSME3 PSME3IP1 PSME4 PSMF1 PSMG1 PSMG2 PSPC1 PSPH PTBP1 PTBP3 PTCD3 PTGES2 PTGES3 PTGR1 PTGR2 PTGR3 PTK2 PTPA PTPN1 PTPN11 PTPN23 PTPN9 PUDP PUF60 PUM1 PURA PURB PUS1 PUS7 PWP2 PYCR1 PYCR2 PYCR3 PYGB PYGL QARS1 QKI QNG1 QRICH1 QSOX2 QTRT1 QTRT2 R3HCC1 RAB10 RAB11A RAB11FIP1 RAB13 RAB14 RAB18 RAB1A RAB1B RAB21 RAB2A RAB3GAP1 RAB3GAP2 RAB5B RAB5C RAB7A RAB8A RAB8B RAB9A RABGGTA RABGGTB RABL6 RAC1 RACK1 RAD21 RAD23B RAD50 RAD9A RAI14 RALGAPA1 RALYL RAN RANBP1 RANBP3 RANBP6 RANBP9 RANGAP1 RAP1A RAP1B RAP1GDS1 RARS1 RARS2 RAVER1 RBBP4 RBBP6 RBBP7 RBFOX2 RBM10 RBM12 RBM14 RBM17 RBM22 RBM25 RBM26 RBM27 RBM28 RBM39 RBM4 RBM8A RBMX RBP1 RBPJ RBX1 RCC1 RCC2 RCN1 RCN2 RDH11 RDH14 RDX RECQL REEP5 RELA REPIN1 RETREG3 REXO4 RFC2 RFC3 RFC4 RFC5 RFK RFT1 RGPD3 RHBDD2 RHEB RHOA RHOC RHOG RIMOC1 RINT1 RIOK1 RIOX2 RIPK1 RIPK2 RLIG1 RNASEH2B RNASEL RNF14 RNF2 RNF20 RNF214 RNF40 RNF7 RNGTT RNH1 RNMT RNPEP RO60 ROCK2 RP2 RPA1 RPA2 RPL10 RPL10A RPL11 RPL12 RPL13 RPL13A RPL14 RPL15 RPL17 RPL18 RPL18A RPL19 RPL21 RPL22 RPL23 RPL23A RPL24 RPL26 RPL27 RPL27A RPL28 RPL29 RPL3 RPL30 RPL31 RPL32 RPL34 RPL35 RPL35A RPL36 RPL36A RPL37 RPL37A RPL38 RPL39 RPL4 RPL5 RPL6 RPL7 RPL7A RPL8 RPL9 RPLP0 RPLP1 RPN1 RPN2 RPP30 RPRD1A RPRD1B RPRD2 RPS10 RPS11 RPS12 RPS13 RPS14 RPS15 RPS15A RPS16 RPS17 RPS18 RPS19 RPS2 RPS20 RPS21 RPS23 RPS24 RPS25 RPS26 RPS27 RPS27A RPS27L RPS28 RPS3 RPS3A RPS4X RPS5 RPS6 RPS6KA1 RPS6KA3 RPS6KA5 RPS6KB1 RPS6KB2 RPS7 RPS8 RPS9 RPSA RPTOR RPUSD2 RRAGA RRM1 RRP1 RRP12 RRP1B RRP8 RSL1D1 RTCA RTCB RTN3 RTN4 RTN4IP1 RTRAF RUFY1 RUVBL1 RUVBL2 S100A11 SAAL1 SACM1L SAE1 SAFB SAFB2 SAMD4B SAMHD1 SAP130 SAR1A SARM1 SARNP SARS1 SARS2 SART3 SBDS SCAF8 SCAMP1 SCAMP2 SCAMP3 SCARB2 SCCPDH SCFD1 SCFD2 SCLY SCP2 SCRIB SCRN1 SCRN2 SCRN3 SCYL1 SDCBP SDE2 SDHA SDHB SEC11A SEC13 SEC16A SEC22B SEC23A SEC23B SEC23IP SEC24A SEC24B SEC24C SEC24D SEC31A SEC61A1 SEC61B SEC62 SEC63 SELENBP1 SELENOF SELENOH SELENOI SELENOM SELENOO SELENOT SENP3 SEPHS2 SEPTIN11 SEPTIN2 SEPTIN6 SEPTIN7 SEPTIN9 SERBP1 SERPINB1 SERPINB6 SERPINB7 SERPINH1 SET SETD1A SETD3 SF1 SF3A1 SF3A3 SF3B1 SF3B2 SF3B3 SF3B4 SF3B6 SFPQ SFT2D3 SGK3 SGPL1 SGTA SH3GL1 SH3GLB1 SH3GLB2 SHMT1 SHMT2 SHPK SHTN1 SIN3A SIN3B SIRAL1 SIRT1 SIRT3 SKIC2 SKIC3 SKP1 SLC16A1 SLC1A5 SLC25A11 SLC25A5 SLC27A4 SLC2A1 SLC2A6 SLC30A7 SLC35B1 SLC3A2 SLC44A1 SLC4A1AP SLFN11 SLIRP SLK SMAD2 SMAP1 SMARCA4 SMARCAD1 SMARCAL1 SMARCB1 SMARCC1 SMARCC2 SMC1A SMC2 SMC3 SMC4 SMCHD1 SMG8 SMG9 SMNDC1 SMS SMU1 SMYD5 SND1 SNRNP200 SNRNP40 SNRNP70 SNRPA1 SNRPB SNRPC SNRPD1 SNRPD2 SNRPD3 SNRPE SNRPF SNTB2 SNW1 SNX1 SNX2 SNX27 SNX30 SNX4 SNX5 SNX6 SNX8 SNX9 SOD1 SOD2 SON SORD SOWAHC SPAG1 SPAG9 SPC25 SPCS1 SPCS2 SPCS3 SPR SPTAN1 SPTBN1 SPTLC1 SPTLC2 SREK1 SRGAP2 SRI SRM SRP14 SRP54 SRP68 SRP72 SRP9 SRPK1 SRPK2 SRPRA SRPRB SRRM1 SRRM2 SRRT SRSF1 SRSF10 SRSF11 SRSF2 SRSF3 SRSF4 SRSF6 SRSF7 SRSF9 SSB SSBP1 SSR3 SSR4 SSRP1 ST13 STAMBP STAT1 STIP1 STK24 STK26 STK38 STK39 STMN1 STOML2 STRAP STRIP1 STRN STRN4 STT3A STT3B STUB1 STX7 STX8 STXBP3 SUB1 SUCLA2 SUCLG1 SUCLG2 SUGT1 SUMO2 SUPT16H SUPT5H SUPT6H SUPT7L SUPV3L1 SURF4 SYAP1 SYMPK SYNCRIP SYPL1 TAB1 TACC3 TAF15 TAF7 TAGLN2 TALDO1 TARDBP TARS1 TARS2 TATDN1 TBC1D10B TBC1D13 TBC1D15 TBC1D23 TBC1D24 TBC1D4 TBC1D9B TBCA TBCB TBCD TBCE TBL1XR1 TBL2 TBL3 TCEA1 TCERG1 TCP1 TDP2 TECR TEPSIN TES TEX10 TFAM TFCP2 TFDP1 TFG TFRC THEM6 THNSL1 THOC2 THOC3 THOC6 THOP1 THUMPD1 THUMPD3 TIAL1 TIGAR TIMM44 TIMM50 TIPRL TK1 TKFC TKT TLE3 TLN1 TM9SF2 TM9SF3 TM9SF4 TMCO1 TMED1 TMED10 TMED2 TMED5 TMED7 TMED9 TMEM109 TMEM167A TMEM205 TMEM219 TMEM33 TMEM97 TMOD3 TMPO TMT1A TMUB1 TMX1 TMX2 TMX3 TMX4 TNPO1 TNPO2 TNPO3 TOE1 TOMM70 TOP1 TP53RK TPI1 TPM3 TPM4 TPP2 TPT1 TRA2B TRAP1 TRIM25 TRIM28 TRIM33 TRIM4 TRIP12 TRIP13 TRIP6 TRMT1 TRMT10C TRMT11 TRMT112 TRMT1L TRMT2A TRMT5 TRMT6 TRMT61A TRMU TRNT1 TSFM TSG101 TSLIG3A TSLIG3B TSN TSNAX TSPAN6 TSR1 TSR2 TSSC4 TST TTC1 TTC4 TTLL12 TTYH3 TUBA1B TUBA1C TUBA3C TUBB TUBB2A TUBB2B TUBB3 TUBB4A TUBB4B TUBB6 TUBB8 TUBG1 TUBGCP2 TUBGCP3 TUFM TWF1 TWF2 TXLNA TXLNG TXN TXN2 TXNDC12 TXNDC17 TXNDC5 TXNL1 TXNRD1 TXNRD2 TYMS TYSND1 U2AF2 U2SURP UAP1 UBA1 UBA2 UBA3 UBA6 UBAP2 UBAP2L UBE2D1 UBE2D3 UBE2H UBE2I UBE2K UBE2L3 UBE2M UBE2N UBE2O UBE2Q1 UBE2S UBE2V1 UBE2Z UBE3A UBE3C UBE4A UBE4B UBFD1 UBLCP1 UBQLN1 UBQLN4 UBR5 UBR7 UBXN1 UBXN7 UCHL1 UCHL3 UCHL5 UCK2 UFC1 UFL1 UFM1 UGDH UGGT1 UGP2 UMPS UNC45A UPF1 UPF3B UQCC1 UQCRFS1 URI1 UROD USO1 USP10 USP14 USP15 USP19 USP24 USP28 USP39 USP48 USP5 USP7 USP8 USP9X VAMP3 VAMP7 VAPA VAPB VARS1 VAT1 VBP1 VCL VCP VCPIP1 VDAC1 VDAC2 VDAC3 VIM VKORC1 VKORC1L1 VMP1 VPS18 VPS26A VPS26B VPS29 VPS33A VPS35 VPS45 VPS50 VPS51 VPS52 VPS53 VTA1 VWA3B WAPL WARS1 WARS2 WASF2 WASHC4 WASHC5 WDFY1 WDR1 WDR12 WDR18 WDR26 WDR4 WDR44 WDR5 WDR70 WDR77 WDR82 WIPI2 WNK1 XPNPEP1 XPO1 XPO4 XPO5 XPOT XRCC5 XRCC6 XRN1 XRN2 YARS1 YARS2 YBX1 YBX3 YIPF5 YIPF6 YKT6 YOD1 YRDC YTHDC2 YTHDF2 YTHDF3 YWHAB YWHAE YWHAG YWHAH YWHAQ YWHAZ ZC3H11A ZC3H14 ZC3H15 ZC3H7B ZC3HAV1 ZC3HAV1L ZC3HC1 ZCCHC3 ZCCHC8 ZFR ZFYVE16 ZGPAT ZMPSTE24 ZNF207 ZNF326 ZNF598 ZNRD2 ZW10 ZYX

Column: media-4.xlsx-JC19yne_cell_enrich_process-Protein_name
Genes (2223): A2M AAGAB AAMP AARS1 AASDHPPT ABCD3 ABCE1 ABHD10 ABHD14B ABRACL ACAD9 ACADSB ACAP1 ACAT1 ACAT2 ACBD3 ACBD6 ACBD7 ACIN1 ACLY ACOT13 ACOT7 ACOX1 ACP1 ACP2 ACP6 ACTA1 ACTB ACTG1 ACTL6A ACTN1 ACTN4 ACTR1A ACTR2 ACTR3 ADA ADD1 ADGRE5 ADH5 ADI1 ADK ADNP ADO ADPGK ADPRS ADRM1 ADSL ADSS2 AFDN AFG3L2 AGTRAP AHCY AHCYL1 AHNAK AHSA1 AHSG AIF1L AIFM1 AIMP1 AIMP2 AIP AK2 AK4 AK6 AKAP1 AKAP12 AKAP13 AKR1A1 AKR1B1 AKR7A2 AKT1S1 ALAD ALB ALCAM ALDH18A1 ALDH1A2 ALDH1B1 ALDH2 ALDH7A1 ALDH9A1 ALDOA ALG13 ALYREF AMPD2 ANAPC16 ANKHD1 ANKRD17 ANKRD39 ANKRD49 ANP32A ANP32B ANP32E ANXA1 ANXA11 ANXA2 ANXA4 ANXA5 ANXA6 ANXA7 AP1B1 AP2A2 AP2B1 AP2S1 AP3S1 AP3S2 APEH API5 APIP APMAP APOC3 APPL1 APRT ARCN1 ARF3 ARF4 ARF5 ARFGAP1 ARFIP1 ARFIP2 ARG2 ARHGDIA ARHGDIB ARHGEF1 ARID1A ARK2N ARL15 ARL3 ARL6IP5 ARL8A ARMC1 ARMC10 ARMC6 ARPC3 ARPC4 ARPC5 ARPC5L AS3MT ASAH1 ASF1A ASRGL1 ATG3 ATG4B ATG5 ATIC ATOX1 ATP1A1 ATP1B3 ATP2A2 ATP2C2 ATP5F1A ATP5F1B ATP5F1C ATP5F1D ATP5MF ATP5MG ATP5MK ATP5PB ATP5PD ATP5PF ATP6AP1 ATP6AP2 ATP6V0D1 ATP6V1A ATP6V1B2 ATP6V1F ATP6V1G1 ATP6V1H ATP8A2 ATRAID ATXN10 ATXN3 ATXN7L3B AVEN AXIN1 BABAM1 BABAM2 BACC1 BAG1 BAG2 BAG3 BAG4 BAG5 BAG6 BAK1 BANF1 BASP1 BAX BBS9 BCAP31 BCAS2 BCCIP BCL10 BCL2L1 BCL2L12 BCL2L13 BCL9 BCLAF1 BET1 BET1L BICD2 BID BKGD BLMH BLOC1S2 BLOC1S3 BLOC1S4 BLVRA BOD1 BOLA1 BOLA2 BOP1 BORCS5 BORCS6 BORCS7 BPNT1 BRAT1 BRK1 BSDC1 BSG BTF3 BTF3L4 BUB3 BZW2 C11orf68 C11orf98 C12orf57 C17orf75 C19orf25 C1QBP C1orf122 C1orf198 C1orf50 C1orf52 C3orf52 C5orf22 C6orf120 C9orf40 C9orf78 CA2 CA8 CAAP1 CACUL1 CACYBP CAD CADM1 CALB1 CALM1 CALR CALU CAMK1 CAND1 CANX CAP1 CAPN2 CAPNS1 CAPRIN1 CAPZA1 CAPZA2 CAPZB CARHSP1 CARM1 CAST CAT CBFB CBL CBR1 CBX1 CBX3 CC2D1A CCAR2 CCDC117 CCDC124 CCDC43 CCDC50 CCDC6 CCDC97 CCNDBP1 CCS CCT2 CCT3 CCT4 CCT5 CCT6A CCT7 CCT8 CD276 CD2BP2 CD320 CD47 CD55 CD58 CD59 CD63 CD81 CD9 CD99 CD99L2 CDC123 CDC34 CDC37 CDC37L1 CDC42 CDC5L CDH2 CDK4 CDK5RAP3 CDK6 CDKN2A CDKN2C CDV3 CELF1 CENPH CEP170 CEP43 CETN2 CFAP36 CFDP1 CFL1 CHAC2 CHCHD4 CHCHD5 CHD1L CHD4 CHERP CHID1 CHLSN CHMP4B CHORDC1 CHP1 CHRAC1 CHTOP CIAO1 CIAO2A CIAO2B CIAPIN1 CIRBP CISD1 CKAP4 CKAP5 CKB CLGN CLIC1 CLIC4 CLINT1 CLN5 CLNS1A CLPP CLTA CLTB CLTC CMBL CMC4 CMPK1 CMTM6 CNBP CNDP2 CNIH4 CNN3 CNOT1 CNOT11 CNOT7 CNPY2 CNPY3 COA4 COA6 COA7 COLGALT1 COMMD1 COMMD3 COMMD5 COMMD6 COMMD7 COMMD8 COMMD9 COMT COPA COPB1 COPB2 COPE COPG1 COPRS COPS2 COPS3 COPS4 COPS5 COPS6 COPS8 COPZ1 COQ3 COQ7 COQ8A COQ9 CORO1A CORO1C COTL1 COX17 COX4I1 COX5A COX5B COX6B1 COX7A2 COXFA4 CPD CPNE1 CPNE3 CPPED1 CPSF1 CPVL CRABP2 CREB1 CREBBP CRELD1 CRK CRKL CRLF3 CRTC2 CRYZ CRYZL1 CS CSDE1 CSE1L CSN1S1 CSN3 CSNK2B CSTB CSTF2 CTBP1 CTBP2 CTNNBL1 CTPS1 CTSA CTSB CTSC CTSD CTSH CTSL CTSZ CTTN CTU2 CUL1 CUTA CWC27 CXADR CYB5A CYB5B CYB5R3 CYC1 CYCS CYP11B2 CYRIB CYTH1 CZIB DAB2 DAD1 DAG1 DAP DARS1 DAZAP1 DBI DBN1 DBNL DCAF16 DCAF7 DCD DCK DCP1A DCPH1 DCPS DCTD DCTN1 DCTN2 DCTN3 DCTPP1 DCUN1D1 DCUN1D5 DCXR DDAH1 DDAH2 DDB1 DDI2 DDOST DDRGK1 DDT DDX1 DDX17 DDX21 DDX39A DDX39B DDX3X DDX46 DDX5 DECR1 DENR DESI1 DFFA DGKA DHPS DHX15 DHX30 DHX9 DIABLO DIAPH1 DIRAS2 DLAT DLD DLG1 DLGAP4 DLST DNAAF10 DNAAF2 DNAAF5 DNAJA1 DNAJA2 DNAJA3 DNAJB1 DNAJB11 DNAJB2 DNAJC12 DNAJC2 DNAJC5 DNAJC8 DNAJC9 DNASE2 DNM1L DNM2 DNPH1 DNTT DNTTIP2 DOCK2 DOHH DPH2 DPM3 DPP3 DPY30 DPYSL2 DR1 DSG1 DSG2 DSP DSTN DTNBP1 DTYMK DUSP3 DUT DYNC1H1 DYNC1I2 DYNC1LI1 DYNLL1 DYNLRB1 DYNLT1 DYNLT3 EAPP EBNA1BP2 EBP ECE1 ECH1 ECHDC1 ECHS1 ECI1 EDARADD EDC4 EEF1A1 EEF1B2 EEF1D EEF1E1 EEF1G EEF2 EFHD1 EFHD2 EFTUD2 EHD1 EIF1AD EIF1AX EIF1B EIF2AK2 EIF2B1 EIF2B2 EIF2S1 EIF2S2 EIF3A EIF3B EIF3C EIF3D EIF3E EIF3F EIF3G EIF3H EIF3I EIF3J EIF3K EIF3L EIF3M EIF4A1 EIF4A2 EIF4A3 EIF4B EIF4E EIF4EBP1 EIF4EBP2 EIF4G1 EIF4G2 EIF4H EIF5 EIF5A EIF5A2 EIF5B EIF6 ELOB ELOC ELP5 EMC10 EMC4 EMC9 EMD ENAH ENO1 ENO2 ENOPH1 ENPP4 ENSA ENTR1 ENY2 EP400 EPB41 EPB41L2 EPB41L3 EPN1 EPPK1 EPRS1 EPS15 EPS15L1 ERCC6L ERGIC3 ERH ERICH5 ERLIN2 ERO1A ERP29 ERP44 ESD ESYT1 ETF1 ETFA ETFB ETHE1 EVL EWSR1 EXOSC2 EXOSC6 EXOSC7 EXOSC8 EYA3 EZR FABP5 FADD FAF1 FAF2 FAH FAIM FAM114A2 FAM162A FAM177A1 FAM241A FAM3C FAM89B FARP1 FARSA FASN FASTKD4 FAU FBL FDPS FDX1 FDX2 FEN1 FGFR1OP2 FH FHL1 FHL3 FIP1L1 FIS1 FKBP10 FKBP14 FKBP1A FKBP3 FKBP4 FKBP5 FKBP7 FKBP8 FKBP9 FKBPL FLAD1 FLG2 FLNA FLNB FLYWCH2 FMR1 FNBP1 FNTA FNTB FOXK1 FOXO3B FSCN1 FTH1 FTL FTO FTSJ3 FUBP1 FUBP3 FUCA2 FUS FXN FXR1 G3BP1 G3BP2 G6PD GAA GABPA GABPB1 GADD45GIP1 GALK1 GAMT GANAB GAPDH GARS1 GART GATC GATD1 GBE1 GCA GCDH GCLM GDI1 GDI2 GEMIN5 GEMIN6 GEMIN7 GET3 GET4 GFER GFM1 GFPT1 GGA1 GGA3 GGCT GGH GGPS1 GGT7 GID8 GIGYF2 GIMAP4 GINS2 GINS3 GINS4 GLA GLB1 GLMN GLO1 GLOD4 GLRX GLRX3 GLRX5 GLS GLTP GLUD1 GM2A GMFB GMPS GNAI2 GNAI3 GNAS GNB1 GNB2 GNG12 GNL1 GNPDA1 GNPNAT1 GNS GOLPH3 GON7 GORASP2 GOT1 GOT2 GPI GPN1 GPSM1 GPX1 GPX4 GRB2 GRPEL1 GRSF1 GRWD1 GSKIP GSN GSPT1 GSR GSS GSTK1 GSTM3 GSTO1 GSTP1 GTF2A1 GTF2E2 GTF2I GTPBP4 GYG1 H1-2 H1-4 H2AC11 H2AC21 H2AZ1 H2BC11 H2BC12 H4C1 HADH HADHA HADHB HARS1 HAT1 HAUS1 HAUS4 HAUS6 HAUS7 HAX1 HBA1 HBD HBS1L HCCS HCFC1 HDAC2 HDDC2 HDGF HDGFL2 HDHD3 HEATR3 HEBP1 HEBP2 HEMK2 HEXA HEXIM1 HGFAC HGH1 HIBADH HIKESHI HINT1 HINT2 HINT3 HLA-A HM13 HMGB1 HMGB2 HMGB3 HMGCS1 HMGN5 HMOX2 HNRNPA0 HNRNPA1 HNRNPA2B1 HNRNPA3 HNRNPAB HNRNPC HNRNPD HNRNPDL HNRNPF HNRNPH1 HNRNPH2 HNRNPH3 HNRNPK HNRNPL HNRNPM HNRNPR HNRNPU HNRNPUL1 HOXA10 HPCAL1 HPRT1 HRNR HS1BP3 HSBP1 HSD17B10 HSD17B4 HSDL2 HSF1 HSP90AA1 HSP90AB1 HSP90B1 HSPA13 HSPA14 HSPA1A HSPA4 HSPA4L HSPA5 HSPA8 HSPA9 HSPB1 HSPBP1 HSPD1 HSPE1 HSPH1 HTATSF1 HUWE1 HYOU1 HYPK IAH1 IARS1 IARS2 IDH2 IDH3A IDI1 IER3IP1 IFI16 IFI30 IFT20 IFT25 IFT27 IGBP1 IGF2BP1 IGF2R IKBKG ILF2 ILF3 IMMT IMPA1 IMPACT IMPDH2 INCENP IPO4 IPO5 IPO7 IPO9 IQCN IQGAP1 IRAK1 IRGQ IRS4 ISOC1 ISOC2 ISY1 ISYNA1 ITGAV ITGB1 ITPA ITPK1 IWS1 JAM3 JMJD4 JMJD6 JPT1 JPT2 JUN JUP KARS1 KCTD12 KDM1A KDM3B KHDRBS1 KHSRP KIF11 KIF2C KIF5B KIFBP KLC1 KLC2 KLC4 KPLCE KPNA2 KPNA3 KPNA4 KPNA6 KPNB1 KPRP KRT1 KRT10 KRT14 KRT16 KRT17 KRT18 KRT2 KRT5 KRT6A KRT6B KRT72 KRT78 KRT9 KTN1 KXD1 LAMB1 LAMP1 LAMP2 LAMTOR1 LAMTOR2 LAMTOR3 LAMTOR5 LAP3 LARP1 LARP4 LARS1 LBH LBR LCK LCMT1 LCP1 LDAH LDHA LDHB LETM1 LGALS1 LGALS3BP LGALSL LGMN LIG3 LIMD1 LIN52 LIN7C LMAN1 LMAN2 LMBRD2 LMNB1 LMNB2 LOC102724023 LONP1 LPCAT1 LRPPRC LRRC59 LRRFIP1 LSM1 LSM12 LSM14A LSM14B LSM2 LSM3 LSM4 LSM6 LSM7 LSM8 LTA4H LTF LTO1 LUC7L LUC7L2 LUC7L3 LXN LYAR LYPLA1 LYPLA2 LYSMD2 LYSMD3 LYZ LZIC LZTFL1 M6PR MACROH2A1 MAD2L1 MAGOH MAN2B1 MAP1B MAP2K2 MAP3K7 MAP4 MAPK1 MAPK1IP1L MAPK9 MAPRE1 MARCKS MARCKSL1 MAT2A MATR3 MAVS MB MBD3 MCCC2 MCFD2 MCM2 MCM3 MCM4 MCM5 MCM6 MCM7 MCMBP MDH1 MDH2 ME2 MED21 MED22 MED28 MED29 MED4 MED9 METAP2 METTL2B MGARP MGST3 MIA2 MIA3 MIEN1 MIER1 MIF MIF4GD MINDY3 MIS12 MLEC MLLT11 MLST8 MMGT1 MOB1B MOB4 MOCS2 MOCS3 MOV10 MPDU1 MPHOSPH6 MPI MPST MPZL1 MRFAP1 MRI1 MRPL12 MRPL15 MRPL41 MRPL46 MRPL49 MRPL50 MRPS27 MRPS34 MSH2 MSN MSTO1 MT-ATP6 MT-CO2 MT-ND3 MTAP MTCH2 MTHFD1 MTHFD1L MTPN MTURN MTX2 MUC5AC MVP MXRA7 MYCBP MYDGF MYG1 MYH10 MYH9 MYL12B MYL6 MYL6B MZB1 MZT1 NAA10 NAA15 NAA20 NAA30 NAA38 NACA NAE1 NAGA NAGK NAP1L1 NAP1L4 NAPA NAPG NAPRT NASP NAXE NCAM1 NCAPH NCDN NCS1 NCSTN NDRG1 NDRG2 NDRG3 NDUFA5 NDUFAB1 NDUFAF2 NDUFAF3 NDUFAF4 NDUFB11 NDUFB2 NDUFB8 NDUFS1 NDUFS2 NDUFS3 NDUFS8 NDUFV2 NECTIN2 NEDD8 NELFCD NENF NFU1 NFYB NFYC NHERF1 NHLRC2 NIFK NIT2 NME1 NME2 NME3 NOC3L NONO NOP56 NOP58 NOPCHAP1 NOTCH2 NPC1 NPEPPS NPM1 NPM3 NPTN NR2C2AP NRAS NRBF2 NRBP1 NRDC NSDHL NSFL1C NSUN2 NT5DC1 NTMT1 NUBP1 NUBP2 NUCB1 NUCB2 NUCKS1 NUCLEOLIN NUDC NUDCD1 NUDCD2 NUDCD3 NUDT1 NUDT2 NUDT5 NUFIP2 NUMA1 NUMB NUP210 NUP43 NUP62 NUP93 NUP98 NUTF2 NXN OAT OGA OGFR OLA1 OPTN OS9 OSTC OSTF1 OTUB1 OTUD5 OTULIN OXCT1 P3H1 P3H4 P4HA1 P4HB PA2G4 PABIR1 PABIR2 PABPC1 PABPC4 PABPN1 PAFAH1B2 PAFAH1B3 PAG1 PAGR1 PAICS PAIP1 PAIP2 PAK2 PALM2AKAP2 PAPOLA PARG PARK7 PARP1 PARVA PATL1 PAWR PAXX PBDC1 PBK PBRM1 PCBD1 PCBP1 PCBP2 PCBP3 PCMT1 PCNA PCNP PCYOX1 PCYT1A PDCD10 PDCD11 PDCD2 PDCD2L PDCD4 PDCD5 PDCD6 PDCD6IP PDCL PDCL3 PDHB PDIA3 PDIA4 PDIA6 PDLIM1 PDLIM3 PDRG1 PDXDC1 PDXK PEA15 PEBP1 PEF1 PEG10 PEPD PEX14 PEX19 PEX5 PFAS PFDN1 PFDN2 PFDN4 PFDN5 PFDN6 PFKL PFKP PFN1 PFN2 PGAM1 PGD PGK1 PGLS PGM2 PGM3 PGP PGRMC1 PGRMC2 PHAX PHB1 PHB2 PHF3 PHGDH PHPT1 PIH1D1 PIK3C2A PIN1 PITHD1 PKIG PKM PLEC PLIN3 PLP2 PLPBP PLS1 PLS3 PLSCR1 PLXNB2 PM20D2 PMF1 PML PMM2 PMPCA PMPCB PMVK PNN PNP PNPO PODXL POLA2 POLD2 POLE3 POLE4 POLR1C POLR1D POLR2A POLR2C POLR2D POLR2E POLR2F POLR2H POLR2I POLR2J POLR2M POLR3G POMK POMP PON2 POR POTEE POU2F1 PPA1 PPA2 PPAT PPCDC PPIA PPIB PPIE PPIF PPIG PPIH PPIL1 PPIL4 PPM1A PPM1B PPM1F PPM1G PPME1 PPP1CA PPP1CB PPP1CC PPP1R14B PPP1R14C PPP1R2 PPP1R7 PPP2CA PPP2CB PPP2R1A PPP2R1B PPP2R2A PPP3CA PPP3CB PPP3R1 PPP4C PPP4R1 PPP4R2 PPP5C PPP6C PPP6R2 PPP6R3 PPT1 PQBP1 PRAF2 PRCP PRDX1 PRDX2 PRDX3 PRDX4 PRDX5 PRDX6 PREP PRKACA PRKAR1A PRKAR2A PRKCA PRKCSH PRKDC PRMT1 PRP4K PRPF19 PRPF31 PRPF4 PRPF40A PRPF6 PRPF8 PRPS1 PRPS2 PRPSAP2 PRRC1 PRRC2A PRRC2C PRUNE1 PSAP PSAT1 PSIP1 PSMA1 PSMA2 PSMA3 PSMA4 PSMA5 PSMA6 PSMA7 PSMB1 PSMB2 PSMB3 PSMB4 PSMB5 PSMB6 PSMB7 PSMC1 PSMC2 PSMC3 PSMC4 PSMC5 PSMC6 PSMD1 PSMD10 PSMD11 PSMD12 PSMD13 PSMD14 PSMD2 PSMD3 PSMD4 PSMD5 PSMD6 PSMD7 PSMD8 PSME1 PSME2 PSME3 PSME3IP1 PSMF1 PSMG1 PSMG3 PSMG4 PSPH PTBP1 PTGES3 PTGR2 PTK2 PTMA PTMS PTPA PTPN12 PTPN6 PTPRG PTRHD1 PTS PUDP PUF60 PUM1 PURB PUS7 PVR PYCR2 QKI QNG1 QRICH1 QRSL1 RAB10 RAB11A RAB11B RAB14 RAB18 RAB1A RAB1B RAB21 RAB2A RAB31 RAB32 RAB3D RAB4A RAB5B RAB5C RAB5IF RAB6A RAB6B RAB7A RAB8A RAB9A RABEP1 RABEP2 RABGGTB RABIF RABL6 RAC1 RACK1 RAD1 RAD21 RAD23A RAD23B RAN RANBP1 RANBP2 RANBP3 RANGAP1 RANGRF RAP1B RAP1GDS1 RAP2B RBBP4 RBBP7 RBBP9 RBFOX2 RBM24 RBM25 RBM26 RBM39 RBM4 RBM42 RBM8A RBMX RBP1 RBPMS RBX1 RCC1 RCC2 RCN1 RCN2 RDX REEP5 REPS1 REXO2 RFC1 RFC2 RFC4 RHEB RHOA RHOB RIC8A RILPL1 RIMOC1 RING1 RNASEH2A RNASEH2C RNASET2 RNF11 RNF113A RNF126 RNF14 RNF141 RNF170 RNF181 RNF214 RNF220 RNF7 RNH1 RNMT RNPEP RNPS1 RO60 RP2 RPA1 RPA2 RPA3 RPE RPL10 RPL10A RPL11 RPL12 RPL13 RPL13A RPL14 RPL15 RPL17 RPL18 RPL19 RPL21 RPL22 RPL23 RPL23A RPL24 RPL26 RPL27A RPL29 RPL3 RPL30 RPL31 RPL32 RPL35 RPL36 RPL36A RPL37A RPL38 RPL4 RPL5 RPL6 RPL7 RPL7A RPL8 RPL9 RPLP0 RPLP1 RPLP2 RPN1 RPN2 RPRD1B RPS10 RPS11 RPS12 RPS13 RPS14 RPS15 RPS15A RPS16 RPS17 RPS18 RPS19 RPS2 RPS20 RPS21 RPS23 RPS24 RPS25 RPS27 RPS27A RPS28 RPS3 RPS3A RPS4X RPS5 RPS6 RPS7 RPS8 RPS9 RPSA RRAS RRM1 RRM2 RRM2B RSBN1L RSL1D1 RTCB RTL8C RTN1 RTN3 RTN4 RTRAF RUVBL1 RUVBL2 S100A1 S100A10 S100A11 S100A13 S100A6 SAAL1 SAE1 SAFB SAFB2 SAP18 SAP30BP SAR1A SAR1B SARNP SARS1 SASH3 SCAMP1 SCAMP2 SCAMP3 SCARB1 SCARB2 SCCPDH SCP2 SCPEP1 SCRIB SCRN1 SCRN2 SDE2 SDF4 SDHA SDHAF2 SDHC SDHD SEC13 SEC16A SEC22B SEC23B SEC24B SEC61B SEC61G SELENBP1 SELENOF SELENOM SELENOO SELENOT SEPHS1 SEPHS2 SEPTIN2 SEPTIN7 SEPTIN9 SERBP1 SERINC1 SERPINB6 SERPINF2 SERPINH1 SET SF1 SF3A1 SF3A3 SF3B1 SF3B2 SF3B3 SF3B4 SF3B5 SF3B6 SFPQ SFSWAP SFT2D3 SFXN1 SGTA SGTB SH3BGRL SH3BGRL3 SH3GL1 SH3GLB1 SH3GLB2 SHARPIN SHMT2 SHPK SHTN1 SIGMAR1 SIKE1 SIRAL1 SIRT1 SIRT2 SKA3 SKIC8 SKP1 SLC16A1 SLC1A5 SLC25A13 SLC25A24 SLC25A3 SLC25A5 SLC3A2 SLC4A1AP SLC4A7 SLC7A1 SLC7A6OS SLCO4C1 SLIRP SLK SMARCA4 SMARCC1 SMARCC2 SMARCE1 SMC1A SMC3 SMC4 SMCHD1 SMIM13 SMS SMU1 SNAP23 SNAP29 SNCA SNCB SND1 SNRNP200 SNRNP40 SNRNP70 SNRPA SNRPA1 SNRPB2 SNRPD1 SNRPD2 SNRPD3 SNRPE SNRPF SNU13 SNW1 SNX1 SNX12 SNX3 SOD1 SOD2 SON SORT1 SOWAHC SP1 SPAG9 SPART SPC24 SPCS2 SPCS3 SPG21 SPR SPRYD4 SPTAN1 SPTBN1 SREK1 SRI SRM SRP14 SRP19 SRP68 SRP9 SRPK1 SRPRB SRRT SRSF1 SRSF11 SRSF2 SRSF3 SRSF5 SRSF7 SS18 SSB SSBP1 SSNA1 SSR1 SSR3 SSR4 SSRP1 SSU72 ST13 STAM STAM2 STARD3NL STARD7 STIP1 STK24 STK26 STK3 STK4 STMN1 STOML2 STRAP STRN STRN3 STRN4 STUB1 STX10 STX12 STX6 STX7 STX8 STXBP4 SUB1 SUCLA2 SUCLG2 SUGT1 SUMO1 SUMO2 SUMO3 SUPT16H SUPT5H SUPT6H SUPT7L SURF4 SWAP70 SYAP1 SYNCRIP SYNGR1 SYNGR2 SYNJ2BP SYPL1 TAB1 TACC1 TACC3 TAF10 TAF15 TAF7L TAGLN2 TALDO1 TARDBP TARS1 TBC1D13 TBC1D15 TBCA TBCB TCEAL1 TCEAL3 TCEAL4 TCERG1 TCP1 TCP11L1 TDP2 TDRKH TEPSIN TERF2IP TESC TEX264 TFAM TFG TFRC THAP12 THOC1 THOC3 THTPA THUMPD1 TIGAR TIMM10 TIMM22 TIMM50 TIMM8A TIMM8B TIMM9 TIPIN TIPRL TKT TLN1 TMED1 TMED10 TMED2 TMED3 TMED4 TMED5 TMED7 TMED8 TMED9 TMEM109 TMEM123 TMEM160 TMEM167A TMEM179B TMEM205 TMEM65 TMEM70 TMEM9 TMEM97 TMOD3 TMPO TMSB10 TMSB15A TMUB1 TMX1 TMX3 TMX4 TNPO1 TNPO2 TNPO3 TOLLIP TOM1 TOM1L2 TOMM22 TOMM34 TOMM40 TOP1 TOP2A TOP2B TOR1AIP2 TOR3A TP53BP1 TPBG TPD52 TPD52L1 TPD52L2 TPI1 TPM1 TPM3 TPM4 TPMT TPP1 TPP2 TPR TPT1 TRAFD1 TRAP1 TRAPPC3 TRIM28 TRIM4 TRIP13 TRMT10C TRMT112 TSC22D2 TSC22D4 TSEN15 TSLIG3B TSN TSPAN13 TSPAN3 TSPAN6 TSR1 TSR2 TSSC4 TTC1 TTC19 TTC38 TTLL12 TUBA1A TUBA1C TUBA4A TUBB TUBB2A TUBB2B TUBB3 TUBB4A TUBB4B TUBB6 TUFM TWF2 TXLNA TXLNG TXN TXN2 TXNDC12 TXNDC15 TXNDC17 TXNDC5 TXNDC9 TXNL1 TXNL4A TXNRD1 TYMS U2AF2 U2SURP UBA1 UBA2 UBA3 UBA5 UBAC1 UBAP1 UBAP2 UBAP2L UBE2A UBE2C UBE2D3 UBE2G1 UBE2G2 UBE2H UBE2K UBE2L3 UBE2M UBE2N UBE2O UBE2Q1 UBE2R2 UBE2S UBE2V1 UBE2V2 UBE2Z UBFD1 UBL4A UBL7 UBQLN1 UBQLN2 UBQLN4 UBR7 UBTD2 UBXN1 UBXN7 UCHL1 UCHL3 UCHL5 UCK2 UFC1 UFL1 UFM1 UGGT1 UGP2 UNC45A UPF1 UQCRB UQCRC1 UQCRC2 UQCRFS1 UQCRH URI1 UROD UROS USO1 USP10 USP14 USP5 USP7 UTP18 UTRN VAMP2 VAMP3 VAPA VAPB VARS1 VAT1 VBP1 VCL VCP VDAC1 VDAC2 VDAC3 VIM VIRMA VMA21 VMP1 VPS28 VPS29 VPS35 VPS37C VRK1 VSNL1 VTA1 WAPL WARS1 WASHC2C WASHC3 WBP11 WBP2 WDR1 WDR12 WDR77 WNK1 WTAP XPNPEP1 XPO1 XPO5 XPOT XRCC4 XRCC5 XRCC6 XRN2 XTBD1 YAE1 YAP1 YARS1 YBX1 YBX3 YIPF5 YKT6 YOD1 YRDC YTHDC1 YTHDF2 YTHDF3 YWHAB YWHAE YWHAG YWHAH YWHAQ YWHAZ ZC3H14 ZC3H15 ZC3HC1 ZCCHC8 ZFYVE16 ZNF140 ZNF185 ZNF207 ZNF281 ZNF428 ZNF503 ZNF622 ZNG1B ZNHIT2 ZNRD2 ZPR1 ZRANB2 ZW10 ZWINT
